Paper: PMC11970371
Gene lists read by software from the paper's tables and supplementary files (Rummagene). Names were converted to human gene symbols, whatever the organism studied; row order is not kept.

Column: lqaf033_supplemental_file.pdf-5-OMIM_abbreviation
Genes (9): ATN1, FMR1, WWOX, RFC1, CLN3, SAMD12, MARCHF6, FXN, CFTR

Column: lqaf033_supplemental_file.pdf-5-Gene
Genes (10): STARD7, FMR1, CFTR, FXN, MARCHF6, ATN1, SAMD12, RFC1, CLN3, WWOX

Column: lqaf033_supplemental_file.pdf-6-OMIM_abbreviation
Genes (10): PPP2R2B, CACNA1A, GOSR2, DMPK, ATXN10, AR, CSTB, HTT, ATXN3, TBP

Column: lqaf033_supplemental_file.pdf-6-Gene
Genes (13): DMPK, ATXN3, TBP, PPP2R2B, ATXN10, HTT, AR, BEAN1, CSTB, SCN1B, ATXN2, GOSR2, CACNA1A

Column: lqaf033_supplemental_file.pdf-8-Gene
Genes (19): HTT, TNRC6A, SCN1B, CNBP, FXN, ATN1, STARD7, TCF4, SAMD12, RAPGEF2, RFC1, JPH3, YEATS2, AFF2, DMPK, GLS, C9orf72, MARCHF6, FMR1

Column: lqaf033_supplemental_file.pdf-9-Gene
Genes (13): ATXN1, ATXN10, ATXN7, DAB1, CSTB, BEAN1, CACNA1A, PPP2R2B, ATXN3, ATXN2, AR, NOP56, TBP

Column: lqaf033_supplemental_file.pdf-10-OMIM_abbreviation
Genes (18): JPH3, SAMD12, YEATS2, TCF4, NOP56, CSTB, RFC1, ATXN10, ATXN1, CNBP, GLS, HTT, ATXN7, DMPK, FXN, DAB1, ATXN3, TWNK

Column: lqaf033_supplemental_file.pdf-10-Gene
Genes (21): BEAN1, CSTB, JPH3, STARD7, ATXN1, HTT, SAMD12, GLS, DMPK, DAB1, NOP56, SCN1B, ATXN7, RFC1, ATXN3, CNBP, RAPGEF2, ATXN10, FXN, YEATS2, TCF4

Column: lqaf033_supplemental_file.pdf-11-OMIM_abbreviation
Genes (10): CACNA1A, MARCHF6, TNRC6A, FMR1, AR, TBP, ATN1, AFF2, C9orf72, PPP2R2B

Column: lqaf033_supplemental_file.pdf-11-Gene
Genes (11): C9orf72, FMR1, ATN1, TBP, TNRC6A, AFF2, AR, ATXN2, CACNA1A, MARCHF6, PPP2R2B
